Source: Rummagene, which extracts columns of genes from supplementary tables. Genes are given as human symbols even where the study used another organism, and not in the table's order.

Genes (5): AKR1C3, ISG15, PTGES, PTGS1, PTGS2
Column: vetsci-09-00649.pdf-0-Gene_Name; vetsci-09-00649.nxml--Gene_Name
Caption: were repeated at least three times. The primers used for detection are shown in **Table 1**  Primers used for qPCR determination of relative mRNA expressionPTGS1PTGS2PTGESPGFSβ-actinISG15PPARγ

Paper: PMC9694237
